Source: Rummagene, which extracts columns of genes from supplementary tables. Genes are given as human symbols even where the study used another organism, and not in the table's order.

Genes (29): KMT2C, KDM5A, GRIN2A, RPTOR, SMARCA4, RECQL4, BRCA2, CDH1, KMT2D, RET, CLTCL1, MYH11, ZNF521, ATR, ARID1A, SPEN, TP53, ROS1, ECT2L, CACNA1D, IRS2, ERCC5, ERBB4, KMT2A, PIK3CA, APC, LRP1B, CSF3R, MYH9
Column: CAM4-14-e71216.nxml-TABLE_2-Gene

Genes (23): CBLB, APC, CCND2, LRP1B, KMT2C, TP53, RECQL4, NFE2L2, KRAS, CCNE1, MYH11, MAP2K4, SMARCA4, SMARCE1, RPTOR, ERBB4, KMT2D, ARID1A, MYH9, MDM2, ECT2L, RB1, BCL11A
Column: CAM4-14-e71216.nxml-TABLE_3-Unnamed_0

Paper: PMC12420367
